Source: Rummagene, which extracts columns of genes from supplementary tables. Genes are given as human symbols even where the study used another organism, and not in the table's order.

Genes (177): SYT5 GLRX3 CYBRD1 HLA-DOA VPS28 CDH23 HES7 ST3GAL6 SHOX2 METTL25B LCMT1 TBC1D14 COCH EMC9 ITIH5 COL16A1 TEX2 IREB2 DLX5 DCLRE1B ZNG1A GAN ZIC4 CSTF1 YTHDF1 PLPP4 MLLT6 SALL1 TFF1 KCNN3 CUTA RP2 WDR12 ALS2 SETD1B PDE4A SET VAX2 TDRD5 SLC7A8 TNS3 PRRT1 ZDHHC15 CLDN9 AURKA SMURF1 NCAN ANAPC15 DUSP7 VIPR2 SCARB2 DIP2A AKAP8L CS ZNF207 HOXB2 TFAP2A HAND2 FBXO16 MYEOV ALKBH8 CPZ NR2E1 NEIL2 PLXNA2 TUBB2A ISG20L2 ABHD16A TRIM7 SPRYD4 RNF5 PPT2 LRRC28 WDR45B MYL3 MEOX2 POU5F1 PIAS2 PCDH7 CITED1 FADS3 RNF31 SLC4A2 GLI1 SCAND3 ZFHX4 ADAMTS6 TMEM25 KCNIP2 LTA4H SSH1 TGOLN2 REV3L LRFN5 DPF3 PPP1R10 BIN3 H4C5 TARBP2 NFATC3 DIXDC1 ZFPL1 PTGR3 MRPS18B HSPA1A STIM2 CSRNP1 FOXC1 IMP4 PAX2 MBTD1 ZNF566 ATP11A RNF44 TBX3 CA14 CELF2 FDPS PAX3 HMGN4 INO80 PREP MAT2A HOXB6 CNP KIAA1755 SYNGAP1 SYNE2 STAG2 IGFBP2 TRERF1 ZNF574 TRAP1 C2CD2 LSM2 CPAMD8 ZNF524 AP4B1 TSHZ3 AMY1B FBXL15 BOK SGTA CDC20 GSC PAX7 DUSP6 RXRB TBXAS1 CARF POLR2C TTC21A MXI1 ZDHHC11 POMT1 SLBP AMY1A EPB41 NBEAL2 PHACTR3 RPS6KB2 GRK1 C1QL4 PTPRU FZD3 DCTN4 HNRNPD CBX8 PKNOX2 SLC32A1 KLHDC3 RBSN LY6G6F DCHS1 KYAT1 RPS15A LDLRAD1
Column: 1756-8935-4-20-S1.XLS-Table_S3_Myc_and_Miz-1_targets-Myc_and_Miz-1_common_target_genes_in_hESC

Genes (93): IREB2 DUSP7 SSH1 STAG2 ANAPC15 KCNN3 ISG20L2 RP2 PCDH7 PKNOX2 MEOX2 HMGN4 CBX8 PPT2 LRFN5 SET SPRYD4 BOK RPS15A POMT1 GRK1 ZNF566 PRRT1 CPAMD8 SGTA SYT5 NR2E1 PIAS2 ZNG1A PHACTR3 FOXC1 CITED1 TFAP2A ALS2 DIP2A C2CD2 POU5F1 KCNIP2 NCAN VAX2 WDR12 PTPRU GLRX3 DUSP6 PREP TBC1D14 ZDHHC11 CSRNP1 TBX3 TGOLN2 EPB41 PAX3 PAX2 CARF AURKA AMY1A PAX7 DCHS1 HNRNPD REV3L AP4B1 TSHZ3 SLBP RXRB MXI1 CA14 COCH INO80 PDE4A PTGR3 SALL1 MLLT6 SLC7A8 ALKBH8 ADAMTS6 NBEAL2 SCARB2 SLC32A1 TFF1 ZNF207 HES7 CS HOXB6 CSTF1 RNF44 H4C5 TRERF1 DCLRE1B HOXB2 METTL25B GSC STIM2 CLDN9
Column: 1756-8935-4-20-S1.XLS-Table_S3_Myc_and_Miz-1_targets-Targets_co-bound_by_Myc_and_Miz-1_Myc_and_Miz-1_peaks_located_within_250bp_from_each_other

Genes (1712): MAGEH1 FBLN2 TARS3 SAMD3 MYRF EFNB3 NAB2 HYOU1 CRLF1 MIXL1 RPS6KA3 TPP1 C8orf58 SLC29A4 ZKSCAN2 WIPF1 FOSL1 TMEM109 PEX19 NKIRAS1 CDKN1C DNER EPHA2 KLHL7 MCFD2 KANK4 CHST15 CDX1 FBP1 ZC3H6 TYMS PGM1 ADAMTSL2 SPATA7 AASDHPPT FREM1 SERTAD1 TDRD7 SH3KBP1 ALDH1A1 ENPP2 TMED10 KCNMB1 PNMA1 ZNF426 ADGRL2 CGB8 FNDC3A TFAP4 NHERF1 MAP6D1 PIK3R3 OAF WLS ADGRL3 MGARP FYTTD1 MBOAT2 MEIS1 TTYH3 TCF12 PARD3 COL4A5 MTMR6 FOXA2 GSTA1 BACE2 GGNBP2 GLTP PDLIM7 RDH10 TP53INP2 KANK3 TRNAU1AP SNCG USE1 P2RX4 AKR1B10 FBXW2 MATN2 SESN1 NTF3 TNFAIP3 TST MAP2 MEIS3 EID2 ZRANB1 SALL1 KLF11 RPS6KC1 PLA2G2A PLAT ZNF423 ACE2 ASS1 MSX2 PALM LCMT2 ID3 HPS6 ANGPT1 ADO PPP1R3D ZFHX2 EFEMP2 RSBN1 DYRK3 SLC35F1 TGFBR1 LZTS1 RNASE10 OBI1 ULK2 FBXL3 EPB41L3 MTMR3 ATG5 CRTAP BPGM SPATA18 SLITRK5 EPHX1 F10 YWHAE CYP1B1 FCF1 CRIP1 LGALS3BP ZNF543 SMARCD3 F2RL1 ERCC1 HOXA5 TUBGCP3 ZNF385A REL S100A4 NECAB2 DCLK1 SHBG LPL NEFM HS6ST2 GATA6 FOXQ1 PDE1B CD164 MISO1 ACTA2 GLIPR1 TIMP1 FAM8A1 MYL4 VCAN APOBEC3B WNT3 CRABP2 IFIT1 TENT5C RASSF2 PLEKHA4 CEP128 PBX3 YAF2 SLC22A5 TMEM128 OPRK1 ASXL1 PXYLP1 PPIL6 ARRB1 CYP2U1 TSPAN13 HMX2 PPP1R3C CAPN2 CFP PFDN6 MED23 RPS6KL1 DAB2 SLC7A7 SRR KYNU ARHGEF17 TXNRD1 HIF1AN MUL1 PLAC9 PPP3CB CMPK1 EFNB1 HHEX TSEN34 SMARCE1 LHX2 TRAK2 CBX1 TICAM2 IER5 MAGED2 PRKCA SOX9 POLD3 NEU1 RASD1 ALDH1A3 SELENOT PLSCR4 LOX FZD3 APOA2 TESK1 KIF3B PRRG2 ACOX2 COL6A3 PM20D2 ANP32B RNF182 COL5A2 PAX6 SACS ZNF235 AKAP7 METRN FNDC5 SLC2A10 EXT1 ENC1 HBP1 SCML2 LONP2 ARRDC3 DLL3 TNFRSF11B IRX2 HOXB8 ITFG1 JAG2 GLCCI1 AMPH TBC1D9 GABBR2 ZNF503 ID4 SH3BGRL2 DPP4 MSI1 PLCD3 CDH2 TMEM65 ANAPC15 RIPOR2 ST3GAL3 SDK2 PSTPIP2 SGPL1 CDH4 MOB3C DKK4 GLT8D1 GSTO1 DNASE1 STOX1 HOXD3 GIMAP2 PCSK1N EBI3 FZD9 TMF1 S100A16 BMP2 ENTREP1 ZC3H12B PHYH OR52A1 GBE1 LRP5 TP53INP1 ZNF250 BTBD3 GET3 PRKAA1 WNT5A BBS2 PRKD3 GHDC ZFHX3 GBA1 AMOT SFRP2 ITGA3 SNX16 BAG3 TOGARAM1 PAFAH1B1 VPS54 PTGS1 DPY19L4 RNF19A BIRC6 MOSPD1 MYL9 NFYB RIPOR1 GPRASP3 ZDHHC2 APP ARHGEF6 DRAXIN KCTD10 ATOSB OPN3 NDRG1 MESP1 NFIX MEX3B CARNMT1 FKBP5 MAP3K8 TMEM127 CCDC167 SLC9A6 GNAZ FCHSD2 RHOU ANKRD46 TMOD1 SH3BGRL3 STK32B SCCPDH GNB4 AP1S1 SPINK1 EXOC8 GP1BB TPK1 CA2 TNFRSF12A NUAK2 NNT RABIF AMFR ZNF343 NUB1 SPRTN SOCS1 ARL3 IGFBP4 SERTAD2 CEP41 SPOCK1 MSN NRCAM SST NQO1 KCNG1 INO80B ZNF432 F2 MARS2 CPS1 CBFB ANO1 SORBS3 GHR SLC27A4 RCN3 ZBTB11 FAM43A RNF175 RGMB ITGAV CLDN18 ZNF561 MAFB GAMT R3HDM1 MEIS2 SUSD6 ZNF112 CRNKL1 ZNF264 GANAB SRC DNAJC21 PPP1R17 BAHD1 AJAP1 DOCK8 SP3 ASTN1 PLD3 SVIL IKBIP PIEZO2 MMP10 ARFGAP3 LRIG3 CNTFR TSHZ1 HTRA1 PPP1R14C TERF2IP CEP57 DCX DRC7 IP6K3 ITLN2 RHOB DLG4 CD59 NEK2 RBKS GALNS DACT1 ZNF234 CALB2 EOGT HES3 CTDSPL2 CYB5R1 CIP2A SERPINE1 FZD1 LHFPL6 LIX1 EMP1 BRD8 HSPA1A CAPN11 KDM3A ARL1 EMILIN2 BMP6 NLGN3 TMEM35A GDF3 MED18 HES1 ZFP64 PRDM4 EHD1 MRGPRF KLHL22 PAM UBASH3B ADAM17 ERCC6L2 SEC23A MFNG ZNF146 KIFC1 EDNRB ZNF700 PTPRA PAK3 HS3ST1 LMNB1 NEFH ACTG2 SULF2 UNC5D GLIPR2 IRX5 RAB36 MYLIP DNAJC15 BEST4 LMO2 SMG8 PAPPA NPY DPYSL4 IFI6 ST6GALNAC2 ADAMTS1 COL18A1 CGB5 ZBTB41 RTN4 APBA2 LRRN2 DERL1 FGF19 TXNDC15 ACAP2 CDC6 VIM AFAP1L2 SGPP1 IGFBP2 OXCT2 HABP2 KRT8 CKAP2 HABP4 GRINA USP47 TGFBR3 SLC15A3 CNIH3 ACAD8 TNS3 DET1 SLCO2A1 FAM89A CADM1 HOXB4 PLAGL1 PPT2 APOBEC3F RNF144A TMEM50A APOB MESD ST6GALNAC3 EPHB1 CDH11 LGI2 SLK CLIP3 HEXA SIAH2 TIPE1 CUEDC1 SNX4 KIF24 EFCAB14 NIPA1 WBP1L FST SLITRK2 PLCB1 CYFIP2 PLD1 PAIP1 HMG20B KCNA5 RASL10B H4C5 BAMBI HEXIM1 PRR3 ZFX AHNAK GNAI2 CHST7 LANCL2 PRAC1 TSPAN18 PKM FECH PIDD1 CPE DHX9 GNG11 MMAA MYL3 FAT2 RPS27L CST3 PPM1D FJX1 OLFML3 DISP1 PNMT UBE2R2 C1QTNF5 BLM P4HA2 SLC35D1 H2AC4 ATG4A CLDN19 TNC MED21 ZFHX4 RAB32 DEFA6 HM13 REEP4 GMPR KIF4A TGFBI EFEMP1 UHRF1 MYCN SLC16A3 VASN WDR41 USP54 B3GNT6 KIFAP3 NEBL EPHA4 IRX3 JAKMIP2 MED13L NDUFC2 HRC MMUT HES4 FOXA1 DENND2A ETAA1 VGF CALCR PDGFRA SERP2 LCAT NLRP1 SH3PXD2A TDP2 SMTN SLC16A2 IPO5 FUT8 ALCAM SYNM PIGH TIAM1 FGA IL17RD CYP26A1 SESN3 STK10 C1orf198 TENT5A CXCL12 MTTP BCHE GDF15 RND3 ANO6 NRXN3 MACROH2A1 NTS GSTA4 JAM3 RABEP1 IARS2 ADAM9 SMYD2 PIK3R1 ATP7B GPR37 GAL3ST4 TM9SF1 NOTCH1 FBLN1 C1RL SNX25 OTOF WDR81 FAM222A DYNC1LI1 SKAP2 TTC29 ZIC3 CITED2 BAALC KBTBD2 ARHGEF3 CTSB RUFY3 ITGA5 NKD1 OTULINL SLC35B2 RSPO3 PTMS NRGN AHDC1 SCAMP4 MT2A ESS2 IGFBP6 LAMC1 BBS9 NMU EGLN1 CEP55 CST1 MAP3K14 GLS BIRC2 IFI27L2 ID2 TCEAL7 COL9A2 ATXN10 PRPH ARVCF WDR91 SP8 NDST1 SAP18 SERAC1 AMHR2 ZCCHC12 AQP11 PHLDB2 TIPARP STIM1 STMN2 ANKRD33 PCDHGB5 CCR7 BHLHE40 CHRNA10 ADAMTS4 PTPRD MAPK10 ATOSA KCTD18 TIGAR TMX4 LEMD1 LRRN3 FHIP2A STUM TMEM121 PCDH20 TAB2 CTSZ SMIM3 IL11RA ZNF564 CGGBP1 EXOC6 CTXN1 NNAT ATP1A2 HAUS6 CDC42SE2 KLF1 LURAP1 PTPN13 JAM2 B4GALT2 HADHA TEX2 INKA1 MAGED1 CHRD ABHD6 KLHL20 PHETA1 TMEM123 TRAFD1 MXD4 EIF4ENIF1 TLE4 GDF11 FAM43B TCTN3 NAPA CSNK2A2 SLC49A4 F2R NUP98 PARD6G RAB11B ANTXR1 LZTFL1 TMEFF2 LYPD1 AAR2 GALNT1 PEA15 EXT2 CD248 MOB3A IGFBP5 SLC31A1 GNS GID4 HSPA4L MNX1 KIF13A CCL2 COL5A1 P3H2 PTH1R SLC9A9 TINF2 SPRY2 ANK2 GADD45B CHURC1 OPTN SYNDIG1 EPHX4 RBMS2 PTGIS SATB2 PARS2 OSBPL11 RAB21 LEPROTL1 LIPG TTR ZEB2 ZMAT5 CPEB3 ZNF135 TFPI CD44 LIFR CCND2 DDC UNC79 NCAM1 KLF2 CASP7 TP53RK CAPN7 TNFRSF1B PROS1 TXNDC5 SNX12 TNFAIP1 PRNP KIAA1328 NFYA PARP9 SDC2 SCARB2 PROM2 PCP4 RAB18 CNTNAP2 COL4A1 SIL1 SNAP29 PSKH1 ABCD3 PPIC ZNF189 RGCC EIF5A2 AFF2 HOXB9 MN1 PRKG1 PLAU ARID5B REN MUSTN1 CHPF PTPRJ LAMB2 SDSL LIX1L FURIN GPR143 TULP1 CD99 MTM1 EFNB2 MVB12B RASL12 SHLD2 PLA2G12B MGST2 UBR7 KIAA1586 PABIR1 PRKAG1 DAP TBKBP1 DDIT4 CNKSR3 KLHL14 HOMER3 THBS2 CD82 LRRC8D RBMX2 CUL7 CRISPLD1 ITGA9 STOML1 SOX3 DGLUCY HIF1A B3GALT6 WNT5B IGFBP7 ZP3 CPSF2 SFMBT1 TMEM31 F3 ARSD ARHGEF1 RALGDS GYPC CDH10 THEM6 FZD2 NKX3-2 AK1 CDH6 MEAF6 B3GNT8 DTD2 TMEM245 FZD4 VPS4B BMPR2 HPCAL1 INSIG1 CDH12 RABGEF1 PTX3 CHD7 PKP2 PMP22 ACTC1 COMMD3 PTN TCFL5 PLPPR2 COLEC12 TEX264 CRIP2 LDB2 DNAJB1 APCDD1 ABI3 GSN RBL2 DNAJC1 BTBD6 KIAA0513 PALLD ARL4C SLC35D2 INPP1 LOXL1 STARD3NL RAD50 CMTM3 CHST3 ARHGAP42 CDK8 CDKN1A TIMP2 COG6 ANTXR2 NLGN1 WDR35 PCIF1 COG5 ANKRD6 RDH5 MTCH2 CDK14 ALDH5A1 C9orf40 FAM167A FAM181A RCOR3 TMEM59L EDEM1 ADRB2 JAG1 SH3D19 LSAMP COL1A1 PRRX1 FGB FUT4 TCF15 TMEM62 MYADM OSBPL5 KNL1 ADPRH HSD17B11 ARSL VOPP1 MPZL1 NID2 GOLT1B DTX2 ACP2 SOX17 FKBP2 SPATA2 CPXM1 ANKMY2 CASK MON2 HAS2 IGSF3 SMAD6 COL17A1 DMXL1 GATA4 CLDN5 PRICKLE2 SUGCT CDO1 CDK19 EFHD1 FBXO34 RNF103 FKBP10 LAMP5 MYL7 ASB13 CPNE3 DIPK2A ZNF410 FOXJ1 KDELR3 SHC3 LAMB1 RNF113A PPP4R2 PAQR8 FHOD3 TSPAN3 CD68 FZD6 SPOCK2 NEXN MBNL3 UST ITGB1 FSTL1 LRP2 S100A6 ASB9 NUDT18 KITLG KIAA1217 NHSL3 DUSP9 GALNT17 USP3 ANKRD9 NAIF1 LAMP2 APOA1 IPO7 BGN COPG2 CHST14 SCAMP2 MMRN1 UBE2D4 MSX1 MORC4 MKNK1 HOMEZ IDO2 PLOD2 DCP1B NOMO1 PHLDA1 BTG2 FZD10 SPATS2 GBX2 TTLL1 DDB2 PRSS35 EGR2 VEZF1 FUCA2 CDX2 IER5L CA13 XCR1 CD151 CAMK2N1 CYP11A1 HAND1 FABP7 NRBP1 NINJ1 SUFU SPSB4 BPNT2 SLC39A8 IBA57 C14orf132 COL4A6 PLPP7 NCOA4 TFAP2A ROR2 GGCX CERCAM OSCP1 COL4A2 COL13A1 HEXIM2 TNFRSF1A CD27 TOLLIP CXXC4 GABARAP ACAD11 DYNLT3 ZHX1 NRIP1 TMED5 RARA CDC42EP1 SLC12A8 GALNT4 ZMAT3 TNFRSF21 EPHB3 DNAJB5 ZCCHC3 MAMDC4 CD1D LRRN4 ZNF71 TNFRSF10A CLDN11 HOXC8 LGALS1 HMOX1 LARGE1 PDCD7 BRMS1L TAGLN3 SYT2 SULF1 LEF1 CD99L2 NECAB3 GREM1 TMT1B NAV1 TMEM8B ZCCHC24 TSPAN12 CDC42EP5 AP3M2 SLC25A18 COL1A2 BMP5 CPD UBE2NL TSPAN14 ITPR1 SIK2 GPX2 GSTM1 ERBB2 CAMK1 GAA MFAP4 CHML CERS6 PDGFC MT1A SCML1 C6orf163 ECHDC3 CXCL6 TNFRSF19 PBK HLA-B DNAJB4 COLGALT2 CYBRD1 PTGER4 ZNF669 PLEKHF2 IFT22 CTSK POGLUT3 TRIM22 CNTNAP1 EPAS1 CEL MAF GRM3 PPP2R2C RPRM PFKFB4 ZNF521 TRPC4 SLC7A14 S1PR3 CXXC5 ASF1B PLCD1 GPRC5C ADAMTS9 PTPRM PKIA ISL1 GPC3 SLC25A34 IFIH1 SPARC ARL2BP LRRC17 TMEM266 DORIP1 WASF3 LHPP TSC22D3 SKI COL2A1 COPB1 PTPRZ1 ARB2A TANC1 RAB17 EMP3 HOXB5 PIP5K1A SERPINH1 ATRN CCND1 CDC25B GATA5 ZNF337 MANEA ANGPTL4 GLB1L ZNF28 GLUD1 PKIG TACC1 CTSH RRAGB FRZB CCPG1 PLOD1 FBXL2 DMRTA1 RAB4A ZNF285 SLC2A14 MXRA7 HLCS RECK KCNF1 GPALPP1 CFAP91 SYT4 TGFB1I1 PPARGC1A TNFRSF10B DSP CAMP DNALI1 FAM114A2 APLP2 ZBTB21 NPFFR2 TAF15 TBC1D19 PORCN RLF PHLDA3 HOXB2 HOXA2 LMAN2L MORN2 DCK PSENEN BACE1 DUSP4 DLK1 INPP5F NAV2 TAC1 ZBTB5 ZER1 CADM2 APLNR ARC ATP8B3 RGS5 RSBN1L RPS23 SERPINF1 SMARCA1 FAM110B PDGFD PKNOX2 ST8SIA3 MVK DDX52 SIDT2 HES5 GATM AP3M1 PVR PRDM1 CYYR1 OXSM IDH2 TSKU DCAF12 ASAP2 ZNF428 RAP2A NDN DAG1 CTHRC1 TBXT PABPC3 IFI27L1 ARNT2 OSGIN1 RAB40B GGH SERTAD4 ZNF181 VIL1 ROCK1 CREM UFD1 TEK SEMA3B FRMD4A EFNA3 PALS1 SLIT2 VASH1 GTF2H1 NUCB2 ST6GALNAC5 SEC61A2 TRIM3 SALL3 APLP1 FCHO2 WDR7 SLC67A1 PLEKHA3 POLR3GL SERPINA5 PAPLN VAMP5 TGS1 PITPNA IER3 LHCGR SLC7A6 ATG16L1 PDGFRB NOMO2 RAB31 SLC66A2 CAP2 USP15 TOR1AIP1 IL13RA1 ATP2B4 ST8SIA2 SERPINE2 C1QTNF6 SPRED2 PRR7 TP53I3 ZNF200 KLHL4 ZMIZ1 KBTBD11 USP38 MAMLD1 AMBP AP1M1 GADD45A FBN2 RBP1 TTC3 CDK6 SPRY1 CXCL14 MIMS2 GPM6A NEK6 SMAD3 LGALS7 LMNA SLC31A2 REV3L PROC SHB YOD1 MSANTD4 BORCS7 FDXR HTR2C LYN TSC22D2 MMP2 AXIN2 LRP1 TMEM263 TOB1 TFPI2 PLEKHA6 CDC42EP4 FAAP20 CSH1 RPS6KA2 TMED7 MAP2K4 BCORL1 FLRT3 INPP5D SBSPON ME1 NAA30 SUSD1 EDNRA SOX21 KDM4B CALCOCO2 TMEM43 C5 ALPK2 MAP2K2 FIBCD1 SLC2A1 TM7SF2 RAB5C TIGD5 RSPH3 PPP3R1 PDIK1L NCALD TM4SF1 RELN CDC50A MALT1 SPRYD3 SLC12A2 KLHL28 LINGO2 TNNC1 ZSCAN25 ANGPTL2 TASOR NMT2 NRTN CAMTA2 SIGLEC12 PSMD5 C6orf120 ASCL1 MYEF2 SLC71A2 CROT NSF NRM GPX7 APOBEC3C ZNF606 TMPO ANP32A AP2B1 BEND6 MIDEAS SCRG1 BCAR3 NAB1 CEP162 P3H1 COG8 RGMA SEMA3C TPRG1L GALC BTG3 ALDH2 WNT10B SERPINB9 SCT ZNF615 LUM WDR27 KIDINS220 RECQL RGL1 LRP4 USP12 YIPF5 CTNND2 MT1F NFIL3 SYNJ1 SEC24D GAS1 TNIP1 PITRM1 RAB33B WAS SH3RF2 POFUT1 PGBD2 ERI1 CLN5 TM4SF18 CADM4 MAN2B2 FKBP9 MSRB3 HEY1 BOC GSTM2 NOX4 SP5 CKAP4 NIPSNAP3A SOCS2 TOPORS RHOC CNNM4 SORCS2 GDPD2 BAX LCN15 ENPP4 ORC4 DKK3 SORBS2 ELF4 ZBTB16 ENO3 RNF24 WNT3A LRRC3 DCN CCDC9 ZNF658 CD47 PNMA2 TCEA3 TMEM47 RNF121 SRPX HP DYNC1I1 OR4C15 APH1A PHKB SEZ6 HSPB8 CLTRN GIGYF2 CHSY1 LHFPL1 ARNT BMPR1A DDHD2 EGF ZNRF2 PHTF1 TUBB SLC22A23 LPIN2 ETV5 CABP7 EOMES GDPD5 FBXL13 HMGXB4 ZNF185 MACROH2A2 MYBL2 TNS4 STRA6 CERT1 DNAJB9 KLHL13 BMP4 OTULIN SPA17 SUV39H2 ACSL4 CACNA1E GAD1 PCDH10 RHBDD2 GJA4 CRAT CABLES2 WFIKKN1 IGDCC3 KLHL5 RUNDC1 RGS4 AXL KAT2B OLIG3 THRA UBE2J1 ERLIN1 FLNC CRYAB BNIP3L LHX1 NDFIP1 ZFP1 P4HA1 OLFML2A GASK1B MAP1A CYTL1 FAM20C TRIM2 ANXA2 MSL2 HDAC11 RFTN2 HDAC8 ZNF438 ADSS1 NRP1 BST2 FKBPL SLC1A2 PRIM2 ZNF684 COPZ1 PAMR1 OCRL KMT5A PERP LRFN5 GJC1 PANK1 FLRT2 GNG2 FAM89B PRSS23 CDC42 RAB22A CX3CL1 HSDL2 CA4 CBR3 KEL TMEM88 MAML3 CLCF1 EPDR1 B3GLCT SLC2A4RG CCDC71 SSUH2 THAP12 DCLRE1B ECRG4 RIN2 EFNA1 OSBPL6 MERTK CXCL5 TLNRD1 ZNF570 DACH1 ZKSCAN1 CTBS S100A3 DLL1 EVA1B ODAD2 VGLL3 RIPK1 PCDH19 DKK1 ZDHHC14 ATP1A1 SPON1 AGRN CYB5R4 NACC2 TCHP SUCO SPACA9 TBL2 PLTP DHX32 KLF12 MLLT6 ANXA1 EPB41L5 PDE3B SEMA6A ZNF248 PIGN TNFAIP6 TPBG PURA DDX20 MYOF ZNF25 TNFSF9 ITPKB FGF3 ADGRB2
Column: 1756-8935-4-20-S1.XLS-Table_S4_Myc_KD_gene_exp_change-Genes_up-regulated_in_Myc_KD_hESC

Genes (955): METTL3 SPIRE2 SLX1A CYP2J2 CAV2 RIMKLB INPP5B TXLNG ACVR2B DFFA LONP1 FSCN1 PIM2 NIBAN1 HPDL SLC5A8 NAT9 MAMDC4 ITM2A PRKCQ GUCA1A TJP2 DAZAP1 AP3D1 TRMT10C STMN3 TUB ACOT4 REEP5 SRRM2 SLC29A2 PILRB SWAP70 CAMKV KIFAP3 ATF4 CLK2 TNFRSF25 CUX2 SLC25A51 TES INHBE TDRD1 ABCF3 RFTN1 RAX2 CCN1 KLHL21 FOXO1 MTMR7 HSF1 RASGRP2 SLC25A16 CLCC1 CDA ZBTB3 MAPK13 TROAP TSHZ3 SLC30A3 MPL TCEANC2 METTL27 PDLIM3 MRS2 IRF9 BICDL1 SYT3 CHMP1B RARRES2 ARHGAP4 TERF1 PDZD4 MZF1 GPC2 GPR160 AXIN1 XRCC3 AP4M1 DNAJC14 MRTO4 LUC7L3 DMKN RBP7 KLF15 PNMA6A TLE6 EGFL7 CKMT1B STEAP2 TRIM46 MYO5A NKTR RPS26 HLA-G ETS1 RNF135 EML2 TCF7L2 TRMT1 TRMU FGF17 FBXL16 STX1A SYT13 SPR ITPK1 SH3GL2 BANF1 GRIA3 DDX19B PNN RIMS2 ZNF160 ABCA3 DOCK2 DEF6 EYA3 ZNF69 FZD5 MTFR2 RHBDD3 HEY1 ZNF680 UGP2 FAHD2A H2BC9 AGGF1 GPR19 PKD1 DPPA2 PAXBP1 H2BC21 TBC1D2 PPP1R12C RECQL4 H4C8 TRAF3IP2 RPRD2 SLC7A2 C6orf141 DMWD OFD1 ECHDC2 PCNT TMT1A POMC NEK8 SETD6 TSEN54 MYOZ3 OSER1 PLEKHG4 FBXL15 CRB3 CLDN7 APOM LTO1 DDX55 MKI67 IDO1 HOOK1 CAMK2N2 SLC8A2 RGS17 ZNF442 COX16 CAPN15 ZNF14 SLC2A12 PRODH CYYR1 GSDMB WDR73 RAB3C SH2D3A GRTP1 RDH13 CUZD1 RBFOX2 CAPRIN2 RWDD1 SLC1A1 FAM86B1 TFDP2 NFX1 MUTYH ZNF573 ANO8 ESRRA YWHAG GPR176 KIAA0408 SNAI3 LRRFIP1 PLEKHJ1 SLC39A11 ZRSR2 TMEM37 LYAR PUM3 THUMPD2 DNAJC11 PLCG1 SLCO4A1 CCDC14 SUGP2 AFG1L LOC102724197 PLA2G10 CYB5R2 CMTM8 MBP PYCR2 SLC38A12 ACTRT3 NIPAL3 TBC1D17 IDH1 CSMD2 UBXN2A H2AC6 CXorf38 C1orf94 SPIN3 ZNF224 MTF2 SCG2 RLN2 EEF2K CDS1 TRIM65 EAF2 GFUS HMGN3 FANCL PROCA1 CHST13 TMEM54 WDR72 MLPH NSUN5 DNTTIP2 GADD45G APBB3 KCND1 MIGA2 SCNN1A OTX2 ELMO3 ZNF124 GATD1 ANKRD30B NFE2 H2AC17 CDC14B SULT1A4 PLAAT1 BNC2 RGS10 MRPL11 SPSB4 IFI30 FGF8 POLD1 MYO1D MYC RIMKLA HESX1 NLRP2 DUSP16 CRYM IVD HECW2 GMDS SLC7A3 TAF1C N4BP3 MUC1 PRPF19 PROK2 AP1AR PMAIP1 KCNK12 EEF2KMT CBLC SPTBN1 RAB12 JPH3 VIPR1 ABCB10 CDK11A TTC14 NAGA CDC50B GNL3L ACYP1 GOPC PI4KA ABCC1 TSG101 SYNC HELZ2 TRPC5 HIP1R GJC2 SLC38A1 FZD8 STPG1 PNPT1 F12 SLC25A37 MSI2 SOCS7 ITPR3 L3HYPDH DIAPH2 TIMP4 GRAMD2B DNAJB12 ACADVL COMTD1 H4C9 VAV3 FARSB BSN SRF RCAN3 FRAT2 TMEM234 CHGB ORM1 BCL2L2 MT1M C1orf35 ADAMTS8 CCDC136 STX16 ELAVL1 IL2RB CYB561D1 CARD10 SPINT1 PHF21B DHRS3 NDUFB1 CCDC74B UBALD1 MET ATF3 SMG5 RANBP2 ACTRT1 RNF10 TMEM63A METRN VCX ZSCAN2 TENT5B MST1 E4F1 ORM2 GNPTAB USP49 TEPSIN FBXW11 POT1 PRG2 RELL2 UVSSA SLC25A21 ITGB1BP2 ZDHHC11 POU2F1 ELL3 ARHGEF16 CEP95 ENTR1 LTB4R SLC25A29 RELB H4C14 MNS1 RAB1B LPCAT4 IL17RB SRP19 ZNF121 LHX4 ICA1L TWNK LARGE2 POLR3D GTF2H2 RNF213 PCSK9 HSD17B6 IRF6 KCNK5 HAUS2 SLC7A10 PACSIN1 ARHGEF5 FSD1L ARHGAP28 SRRT ZWILCH DDIT3 NUCLEOLIN HBQ1 USP36 SCGB3A2 MINDY2 RCOR2 BKGD TUBGCP6 SRGAP1 DDX23 ZNF93 ZNF296 DGKQ MAN2C1 TJP3 RAB25 ZFP42 OLIG2 CDK11B AP1M2 SYNGR3 MAP3K12 PPTC7 IGSF21 FRAS1 ZNF600 AMH MPP1 LRBA RGS11 PRRX2 WDFY2 NOP56 TRAF2 TNFRSF11A BMP4 SLC1A3 TRMT61A CLN8 ARHGEF1 H2AC18 SMN1 ARFGEF2 CHCHD10 CMSS1 TAC3 DOCK3 GRIPAP1 PSIP1 CIART TMEM50B LRFN5 ADCY9 CTDP1 MT1G DOHH TARBP1 PAPSS2 STXBP5 SEMA3F VAMP1 ALPP PPP1R13L CRYGS TMEM86B C1QL1 ARHGAP33 PPM1B LZTR1 AP1G2 PFKP SNAPC4 TSPAN6 DMC1 UNC5A ZDHHC22 ATG4D RGL2 PLD2 RPS15 LCK PRDM14 TONSL GABBR2 SPSB2 HEXD CEP164 HPS1 PTPN4 WWC1 HP1BP3 CTHRC1 CCDC66 YBX2 MICAL1 MOCS1 HSPA12B GALNT3 RAB11FIP4 SLC52A3 CCAR1 MYB ARID4A IGSF8 TESC HACD4 SBNO2 FOSB GNG3 PCED1A ZBTB25 RIT2 FER SCNN1D CCL26 RBM33 RBPMS PARP6 ZNF165 FBN3 ZNF721 PRSS16 MYO1E KCTD8 SINHCAF KCNN2 ZXDC RSRP1 GABBR1 MOSMO STXBP6 GK ZNF101 DPPA3 USP25 FAM156A NOPCHAP1 KLHL27 PHAX PBLD KRT3 BANP STC2 DUSP2 PUSL1 MFGE8 GLI1 BASP1 ARFGEF3 XPO6 CGN LAD1 ESPL1 SRSF10 ART3 HRK SLC39A6 KIT OR2A42 SKIL CLDN15 HCN3 RHOT2 NLE1 ZNF431 COL22A1 ZNF223 WDR53 PRRT2 ADM2 NPTX1 KAT2A JAM2 ARG2 PRKCH WDR5 ABTB3 DTX3 LMOD3 GRM2 GALNT18 ANKS6 OSBPL7 ZSCAN10 SYT17 ZNF324 BICD1 PWWP2B ZC2HC1A ZNF276 WWP2 ANKZF1 ANK3 ALKBH8 OSBPL10 SH3BP1 COBL PLAAT3 SCLY SSB SNTB1 IMP4 PRKCB GARIN1B MARVELD3 RAB33A RAB5C SEMA6C PGGHG SLX1B ACTR3B FOS MYCN HSD11B2 SLC51A UTP15 CLOCK CBLN1 CD40 SHISA2 MCOLN2 RNASE1 CLPSL2 LEFTY1 ARHGAP45 TYK2 PNISR ZNF692 PRKAR1B ZNF589 TUBA4A NKX3-1 PAWR ITGA2B SYNJ2BP FBXO2 CROCC CNRIP1 KCNK6 CER1 SLC43A1 LARP1B TBC1D16 AUTS2 APOOL CCNA1 ARL14EP CYP2S1 SGSM2 PPM1E CLASRP PHLDA2 CFAP298 NIP7 SH3GL3 NOCT TMEM62 ODF2L PLA2G4B OBSCN PHC1 INTU FGF13 DHTKD1 STK38L BUD23 BCL11B POLM SLC27A2 SLC4A11 LTBP3 AKIRIN1 HSD17B7 RNH1 TMEM108 MINDY1 DACT2 FCHO1 CEBPD ARMC10 BSPRY CXCL3 DNAJC28 MAN1C1 IQCB1 CD24 NRXN2 BIK WSB1 SOX15 MAL2 KIAA1586 DARS2 DNAJC10 CFD PYY CORO1A NOP58 ZFP36 GABRA5 TAF1D TAOK1 NPL ZNF519 ACOT8 KCTD20 IL27RA CD74 PLPP2 PTPRG TNK2 TRAPPC9 NKAIN1 CENPT CDK10 THBS1 YRDC SELENOV SIGIRR ZNF154 LEFTY2 PRP4K RPL39L IGSF9 ESRP1 GNG4 HLA-DRB5 NDUFAF7 DNM1 AHR CEP152 KCNS3 UTF1 HCST NT5C3A PLXNB1 EPHB6 F11R NFKBID CENATAC LAMC3 HNRNPA1 PASK DIDO1 NFKBIZ CDK5RAP3 PPL LMNB2 COA7 SIRT1 MTHFD2L GULP1 RAD54L2 ANKDD1A GRPR ZDHHC23 MRPL32 ATAD3A SH2D2A TC2N OVOL2 KCNG3 CAD CUTC DDX25 RPUSD4 LPXN PDPK1 CAV1 GPC4 TLE1 HMGN5 LIAS ADGRG5 CASP9 SAP18 OGDHL SELENOP SLC37A1 SAPCD2 ZBTB40 SF1 ERBB3 PGAP1 IL18 SAMD11 LRCH4 LRCH3 TM4SF18 PDK3 H4C12 FANCE ABCA7 PAK6 ACAD10 ZNF334 NACC1 ANKLE1 PFAS KRTCAP3 RPL7L1 SMARCC2 CDH3 MIMS1 SULT4A1 PPP1R16B KIFC2 ASPHD1 DDX51 MAPK8IP3 PIP4K2B CEBPA TRAIP DOCK6 HAPLN3 RPS7 RYBP BRAF CHMP4C TXNL4A RPL29 COG7 LAYN CDC42EP5 CHGA NMRK2 ACTN3 ZNF462 EPCAM RRP12 SUGT1 RFLNB ARHGEF19 TDRP FBXL6 INPP5E NOC2L MCM8 CEP20 MMP9 PLA2G4C MYBBP1A TNNC2 GALNT12 FAAH LRRC34 MOSPD2 FERMT1 ATP8B2 GSTO2 ZMYM5 CPT1C CHAC1 DZANK1 SLC6A15 SLC25A35 SMPDL3B NACA TCEA1 STC1 TMEM125 EGR1 SECISBP2 TTC7B HLA-DOA COCH THTPA ITGB5 CBX3 ADRA2C SH2D4A CAMKK2 MMP24 C1orf56 ZNF331 CCNL1 RABGGTB DHX34 DRC4 PLCB3 RIMS4 UPF3B KDF1 SFXN4 ZNF626 C1orf21 YBEY CKMT1A PLA2G7 LARP4B SPP1 HOOK2 CARMIL2 NRBP2 SCAPER LAG3 SIN3B EVI5 LGALS3 SPN RAB26 PCOLCE NAGK CPT1B ADORA2A EIF2AK4 EIF4EBP1 BRWD3 ST8SIA5 LOXL3 DPP6 DDX27 FABP6 PROM1 GMEB1 CABLES1 PEX5 FHOD1 CXCL16 DHDH RABGAP1L NODAL PIEZO1 DENND2B TEX9 QTGAL ICA1 PCOLCE2 CORO2A SH3YL1 MAP7 CAVIN3 ANKRD27 NOL10 CHTF18 TRERF1 HLA-DRB4 ZNF418 ACOXL TSACC OPLAH PHF5A SMC6 HIVEP1 PATJ H1-2 AASS
Column: 1756-8935-4-20-S1.XLS-Table_S4_Myc_KD_gene_exp_change-Genes_down-regulated_in_Myc_KD_hESC

Genes (953): CHCHD1 PSAP ISOC1 MND1 RPL35 MRPS9 DDX1 TMED3 CENPW ERAP2 CMC2 ABRAXAS1 HDGF PIH1D1 RPL7A NDN BUD23 DHRS7B IRF3 LAPTM4B UCHL3 DCTPP1 VPS35 PEDS1-UBE2V1 ATP5F1C RCC2 TP53I13 SLC2A3 MRPL38 EGLN2 LPAR2 RPL8 COX20 ITGAE CHAF1B PNN VASN CIAO2A MRTO4 CGRRF1 YARS1 EPRS1 LANCL1 CARHSP1 MIS12 CISD1 PCID2 PFDN6 IFITM2 SP1 COPRS ZNF622 TMEM158 CLDN6 CCND1 C18orf21 WSB2 CKMT1A TMEM98 RPS19BP1 IER3IP1 MSRB1 PARP1 TYW3 ZSCAN18 POP7 UBE2F SOX4 KIF11 POLE SLC30A9 THAP12 FBXL12 SAMM50 MYG1 SF3A3 PIP4K2B GNG5 GYG1 DNAJC28 NOL11 GSTO2 RCOR2 HSD17B4 IGF2BP3 METTL3 NDUFB10 CCNC SYNE4 MRPS10 POLR2J2 MBD4 NPRL2 MED28 TNC HSPB1 MRPL50 CDC26 AUTS2 GLIPR1L1 PGAM1 MED10 QPRT ATP6AP2 HARS2 CYBA FADD IGDCC3 NUP54 MYDGF NME4 BUB1 KIF20A MRPL23 DUSP6 RRBP1 TMEM165 TPI1 STRN3 UTP6 TXLNG COTL1 HEATR1 PGAM4 GRHPR UBE2I PELI1 DDX55 BRD2 GJC1 VRK1 ZNF428 SEC13 RNF122 ASXL2 NUCKS1 ALKBH6 CTDSP2 PTMA METAP2 DNTTIP1 PIGP GFPT2 RAB1A POLE3 CAPN1 SRP72 SMG5 ALKBH5 DCAF7 METTL5 PEBP1 KRTCAP2 FH IDH1 MICU2 TOP3B CDC5L FXYD5 CENPN SVBP NUP188 ATG14 MLLT11 ARL2BP RDH14 RPL13 RAX2 COX10 TMEM69 WBP1 RWDD1 POLR3K PRDX2 AKNA TRAP1 DCBLD2 QRFPR MAPRE1 MRPS17 COX7A2L INTS15 NDUFAF2 MOB1A HNRNPUL2 BRAT1 TENT5B SSR1 EXOSC6 HDGFL3 RNF5 APEX2 SELENOM TMEM39B TIMM17B ZW10 GPS2 DDX28 ALDOA GPI ANAPC13 CHST7 IDO1 TOPBP1 STIP1 FUNDC1 DDRGK1 GAL ALG13 RNFT2 FSCN1 CPD MCRIP1 FAM32A RPS18 RHOA PDHX FBL DNAJC9 WDR43 ATIC EIPR1 PGD ACTR6 HIC2 NCSTN MYO10 RALB EIF3B HSPA14 CPNE3 EEF1G HAT1 GSTM1 AMD1 HMGB2 PPIH OLFML3 RAB3IP BOP1 SLC35A1 BZW2 NAXE RNASET2 GTF3A P3H2 NCAPD2 ETF1 P3H4 HNRNPA3 SNAPC2 PBDC1 MRPL45 FASTKD1 C1QBP MRPL41 ALYREF SINHCAF NXT1 SEC11C SLBP F2RL1 YBX2 CD9 CSTF2 POM121C VPS72 MRPL19 CES2 PSMD1 TUBB2A NIP7 R3HCC1 STN1 ALG6 TMEM209 NUP205 NDUFA12 PMPCB GMDS RABGGTB RPUSD3 H2AC20 PGM1 SKP2 DGCR6 PIGU COL6A1 SLC5A6 RRP7A RPL21 MRPL22 PPCS GRPEL1 KANSL2 FZD2 RPL14 SET HSPE1 NAT10 NDUFS8 PIR GLRX SFRP2 NDUFA6 TFB1M DEDD2 UROD NXN LTA4H MINDY1 RBM17 FLOT1 PDHB APMAP ACBD6 MAGT1 SAT2 PARK7 ALDOC METTL21A YTHDF2 FIBP COMT PLIN5 EIF3K C19orf53 PRORP ARL2 ATP23 CMTR1 IGF2R CHSY1 MZT1 RING1 TIMM9 MRPL52 INTS9 RND2 RBP1 CCDC137 RNF175 DHX38 DCXR RSL1D1 SNRNP70 TMED1 CAMLG GJA1 PPT1 PAK4 GLRX3 GPS1 PHF23 ANKRD9 PRDX5 FKBP3 RAB9A MSH6 TMEM14B DTD1 ABCE1 RAB2B SCARB2 LDB2 KLHL9 WDFY1 TOR1A PRDX6 NSDHL FKBP11 TGOLN2 YARS2 NENF TSEN15 PEX19 SAC3D1 AK2 UTP4 AHCY SF3B2 PMPCA EML4 SMARCE1 CPXM1 ZNF91 RPN1 NOP16 TMEM205 SFRP1 NMB DNAAF2 IMPA2 CCND3 STRAP E2F3 RPL26L1 DDX23 MT1F MSRB2 PNPT1 SSR4 RHOT2 EPN1 ECHS1 ABRACL PIM1 ZNF14 MRPS15 ANKRD30B AKIRIN1 RILPL1 LRRC47 RHBDF1 ZNF674 DNAJC7 FMC1 EBPL PBX2 INO80C HSPA1B HNRNPL LMOD3 DCAKD FDPS MRPS2 OARD1 RAB3GAP1 FAM3A DERA ARHGEF10 RRP15 XPO6 RBBP7 GRWD1 GAR1 TLCD5 MT1G UBLCP1 KHDRBS3 NSA2 PIN1 RPS15 TMEM47 PLOD1 NPM3 CCNA2 NDUFA11 NDUFA9 CCBE1 HLA-E CCND2 PINK1 PAN3 SNRNP25 SUB1 BEX4 KHSRP NOTCH3 OXA1L VDAC1 PEMT MACROH2A1 DGUOK SDHAF2 GORASP2 EIF4A3 PTMS TSPAN3 QTRT1 SNRPA SCYL1 ID3 TDRD1 C1orf54 EIF4H SMARCB1 CNPY2 FAM241B MRPS16 DRG1 FKBP4 CHTF18 TCF25 COQ10B FBXW4 SERP1 RAB38 CABLES1 SLC66A2 EBNA1BP2 DUSP19 PAAF1 ZC3H15 MAEA TRAPPC6A MAP4K2 MSMO1 NDUFA3 HSBP1 ZNF593 MTA3 SPTLC1 BLOC1S4 GDI2 FAT3 XPO1 PRR14 ARGLU1 PSMD8 NRDC NFE2L1 SGCE TBCA RSL24D1 LAPTM4A UQCRFS1 DPM1 LPCAT1 IL17RD HNRNPM PPP1CB PARL CBS PAF1 HNRNPH1 PREP PCBP1 PRKCA LIN28A ARF3 PES1 SERPINE2 DPF2 SLC25A38 SLC35E1 KNTC1 PCCA RAB25 ZBED5 COL4A1 SCO1 DDX21 TIPIN ZC3H4 SLC25A6 SNF8 CPOX SMCO4 ZNHIT1 DDX5 GLYR1 ANAPC11 LY6E CCT6A CDT1 CCDC59 KRTCAP3 ADAMTS19 PDLIM1 ZNF549 CENPU ESYT1 CHD1 NOCT TMEM9 TOMM22 MCRS1 TMSB15A VSNL1 CHTOP TSKU SLC38A5 ALDH3A2 APOC1 SZRD1 PSMG1 SMIM19 REEP2 RBMX STMN3 SNRPA1 SLC33A2 PRDX3 SBF1 RFWD3 URM1 TFCP2 SHISA2 STIL PPP1R11 TMEM115 NCLN ZC3HAV1 CHD7 MIDN EIF2B5 ZFP36L1 SMARCA4 SMUG1 BCKDK FAM174B NACA UFC1 MTA2 TM2D3 SNRPC SLC37A4 ATOX1 GPHRA RPL7L1 ANOS1 HCFC1 TIMM10 HAX1 SUV39H1 PLAU CYB5R3 PHF5A CLIC1 SLC35A3 MTFP1 TIGD5 PRR32 CDC20 PTTG1 B4GALT7 XXYLT1 NUDT5 TMEM17 CDK9 RPS3 TMEM106A WDR54 NDUFB9 GINS3 TM9SF2 CDC23 ZNF770 PTRHD1 OAT TMEM256 WDR83OS SALL2 LSM2 RTN4IP1 TOB2 LRRC42 PPP1R35 HCFC1R1 BLOC1S6 TIMP1 BYSL YAE1 CDCA7L PPP1R2 ATP6V0E2 ZRANB2 SRPK1 TAMM41 SHPK PRPS1 CETN2 PCNX4 MCUR1 CNTNAP2 SRP9 CIRBP RNF123 ATP5ME TST XRCC5 PFDN5 AXIN2 BEX2 ZNF577 HNRNPLL SOCS2 MTREX GUSB RPAIN CMBL MALSU1 COA1 MED6 DEXI XYLT2 MRPS12 SF3B3 NUP62 CMTM3 NDUFC1 SUCLA2 FST AP1M1 SNRPB PFKM GINS4 C2orf69 SF3B4 ZFAND2B MMADHC CDK4 NARS2 CDAN1 CRIPT MSH3 NDUFB6 CTSC DHCR24 CHAF1A NT5C NINJ1 TIMM21 SLC75A1 TPM4 LSM14A HGS DIPK2A HMGCS1 ATF6 PSMD6 LDLR USP5 AGK PSMA4 ALG5 HILPDA DPP9 GPN1 TCP1 PPP1R7 RPL23 USP49 ABCF1 IGF2BP2 SSTR2 SMARCAD1 HAUS4 GTPBP6 PTOV1 PERP PMEL VAMP8 FANCG SH3D19 ANP32B RAB11A BTBD6 GALK1 PSMB6 DUSP12 AKR7A2 POLR3GL GYPC SSBP1 CIAO1 ACBD3 TRAPPC2L GATB CCT8 SLC25A1 NDUFB11 CREB3L2 TMEM141 USP11 DDX47 RBM14 NAP1L3 MACROH2A2 GLUD1 PPM1H SMIM7 TCEAL2 AATF MRPL58 WBP2 FLII COPS3 RGMA ROMO1 ZMIZ1 HARS1 AHR PIGK CDC7 TEDC2 API5 MED29 PAXIP1 CDK5 HTATIP2 BSDC1 SCOC EMC6 SNAPIN TAF5 TDP1 SUCLG1 ZC3H3 ENOPH1 PRMT3 MIS18BP1 JMJD8 GNPDA1 ROCK2 MTA1 LLGL1 SLC49A4 CCDC90B ATP5F1A HEBP2 TRMT112 NUP160 C8orf76 TMEM160 GNL2 NHSL3 LAS1L LSM3 MRPL36 MRPS24 TP53 CCDC86 DIS3L HNRNPA1 EIF3H SELENOW EIF3G CTSL EIF4B ASPSCR1 FLOT2 PSMA6 B4GALT5 P4HB ZNF679 RRM1 IFITM1 E4F1 RPN2 TMBIM6 SEC22B ARF1 PSMD2 ZMYND19 U2AF1 LSM5 TIMCC ECT2 FAM171A1 CFAP20 ARHGEF35 DDOST TET1 CRABP2 FARSA MT1X PRSS8 NUTF2 RAB13 NQO2 ATP6V1F SPHK2 YIPF1 BUD31 ATP5PB PSMB10 SERPINB1 HACD4 JAM3 MRPL14 RBM23 LDHB GANAB DHRS7 AVPI1 GRTP1 MED1 MCM8 TTC27 RAP2A HAUS7 TRNP1 ETFRF1 FEM1A ARPC1A DCLK1 DUS3L EXOSC9 TBC1D16 STRADB CDCA3 RDH11 MRPL13 KHDC4 IRAK1 MTDH ZNF512 TIMELESS TUBB2B HACD1 YIPF3 NIPSNAP1 UNK POLB CCT2 NDUFA7 HINT2 MCM6 WDR18 HDHD2 OCIAD1 IFNGR2 OXLD1 ALPP HNRNPK RPP21 SEMA6A BCCIP ZMAT3 PAGR1 PSMC2 TMEM131 THOP1 KHDRBS1 EIF1B RTF2 RMI2 ZNF787 NAA10 TTC1 GSTO1 SDF2 GUK1 SOX13 TNS3 PLEKHO1 SALL4 GLG1 MRPS22 AVEN CLDND1 HDDC2 RPS23 TTLL12 CDCA7 MTIF3 TSPAN17 SDHD NDUFS7 RTRAF TMED9
Column: 1756-8935-4-20-S1.XLS-Table_S5_Miz-1_KD_gene_exp_chan-Genes_up-regulated_in_Miz-1_KD_hESC

Genes (119): AP3S1 FBXO33 DNPEP CHIC2 SERTAD2 UQCC2 DDAH2 NFKBIA RBMS1 TEX264 TIMP2 TWIST2 NUMBL SLC25A4 VPS37D IDH3G SCO2 IFIH1 UBXN1 APOBEC3F H2AC8 IRF2BPL SNX2 HOXA5 CASK PRRX1 CAMK2G SCAMP2 PCDH19 CHPF2 CEBPB FAM53C TSHZ1 HOXB8 ZNF148 EXT1 LEFTY2 VPS53 COL7A1 TSC22D1 NRBP1 EIF3I ZFHX3 JUND TCEA3 UBR4 FTL PICALM TTC39C APP SLIT2 GGNBP2 PPP3R1 H2AC4 NUP88 TMEM150A CGB8 PURB TBC1D19 MEA1 LGALS1 PPP3CB FBXO34 PRR7 YIF1A ZNF385A HOXC8 SYT11 TRIM44 EPHX1 S100A6 DDX41 EFNB2 BTG1 NFIX ACTR10 BECN1 SH3PXD2A RPL12 PITX1 CSNK2A2 BCL2L1 DACT3 USP19 BAG6 CRYAB RAB10 MEIS1 FXR2 ATP5MG IAH1 SREBF1 TAF10 HSD17B8 ETFA LOX EGR1 BAX CLIP3 PSENEN TRAPPC3 PDGFA HOXB5 TM9SF1 MNT CLCF1 NFIB TCF4 RPLP0 CSK MT1A SKI TENM4 LAMP2 RPS12 SGK1 RPL30 DCAF5 SLMAP
Column: 1756-8935-4-20-S1.XLS-Table_S5_Miz-1_KD_gene_exp_chan-Genes_down-regulated_in_Miz-1_KD_hESC

Genes (69): MACROH2A1 NHSL3 CMTM3 TIMP1 PLOD1 RPS23 SLC66A2 THAP12 MACROH2A2 CCND2 ANKRD9 CNTNAP2 GLUD1 JAM3 NINJ1 SMARCE1 ID3 AP1M1 F2RL1 TSPAN3 POLR3GL P3H2 LDB2 TMEM47 MT1F CHD7 COL4A1 GYPC SH3D19 CPNE3 CRABP2 FZD2 RGMA NDN PFDN6 RAP2A GANAB RNF175 ANP32B ARL2BP DIPK2A SEMA6A TIGD5 GSTO1 SLC49A4 GSTM1 BTBD6 TNC CPD PERP CHST7 SCARB2 CCND1 PTMS TNS3 SFRP2 RBP1 FST OLFML3 PLAU TST PGM1 PRKCA PEX19 SOCS2 SERPINE2 AXIN2 CHSY1 IL17RD
Column: 1756-8935-4-20-S1.XLS-Table_S5_Miz-1_KD_gene_exp_chan-Miz_KD_up_Myc_KD_up

Genes (43): EPHX1 S100A6 PRRX1 LOX NFIX TBC1D19 UPP1 TCEA3 SH3PXD2A HOXC8 CRYAB SLIT2 CASK SCAMP2 HOXB8 PCDH19 SERTAD2 HOXB5 FBXO34 APOBEC3F TEX264 PRR7 SKI CLCF1 TM9SF1 LAMP2 LGALS1 HOXA5 CSNK2A2 MT1A H2AC4 APP PPP3R1 NRBP1 PPP3CB PSENEN BAX TIMP2 CGB8 MEIS1 EFNB2 EXT1 IFIH1
Column: 1756-8935-4-20-S1.XLS-Table_S5_Miz-1_KD_gene_exp_chan-Miz_KD_down_Myc_KD_up

Genes (52): NIP7 UPP1 TENT5B TXLNG DNAJC28 METTL3 RWDD1 HACD4 XPO6 USP49 PNPT1 RABGGTB NOCT KRTCAP3 MINDY1 IDH1 DDX23 RAX2 RAB25 ZNF14 CHTF18 ALPP LMOD3 YBX2 RCOR2 PNN IDO1 RPL7L1 AHR TBC1D16 DDX55 NACA GRTP1 CKMT1A CABLES1 E4F1 FSCN1 GMDS GSTO2 TDRD1 MT1G SINHCAF PIP4K2B STMN3 AUTS2 BUD23 RPS15 SMG5 MCM8 PHF5A RHOT2 ANKRD30B
Column: 1756-8935-4-20-S1.XLS-Table_S5_Miz-1_KD_gene_exp_chan-Miz_KD_up_Myc_KD_down

Paper: PMC3226433 (part 2 of 2)
